Source: Rummagene, which extracts columns of genes from supplementary tables. Genes are given as human symbols even where the study used another organism, and not in the table's order.

Genes (5): FBXO2, FBXO6, FBXO27, FBXO17, FBXO44
Column: sensors-21-06103.nxml--Sensor
Caption: and Figure 6, and the wavelength and position of each sensor are shown in **Table 1**  Wavelength and position of the gratingsFBG1FBG2FBG3FBG4FBG5FBG6

Paper: PMC8473177
